Gene lists read by software from the paper's tables and supplementary files (Rummagene). Names were converted to human gene symbols, whatever the organism studied; row order is not kept.

Genes (304): ABL1 ADA ADGRG1 ALCAM ANG ANGPT1 ANGPT2 ANGPTL3 ANPEP ANXA1 AOC3 APOM AREG ARG1 AXL AZU1 C1QTNF1 C2 CA1 CA3 CA4 CA9 CASP3 CCL13 CCL14 CCL15 CCL16 CCL17 CCL18 CCL19 CCL2 CCL20 CCL23 CCL24 CCL3 CCL4 CCL5 CCL7 CCL8 CCN1 CD160 CD163 CD207 CD244 CD27 CD274 CD28 CD4 CD40 CD40LG CD46 CD48 CD5 CD59 CD70 CD83 CD8A CD93 CDH1 CDH5 CDKN1A CEACAM1 CEACAM5 CES1 CFHR5 CHI3L1 CHIT1 CHL1 CNDP1 CNTN1 COL18A1 COL1A1 COMP CPA1 CPB1 CPE CR2 CRNN CRTAC1 CRTAM CSF1 CST3 CSTB CTSD CTSV CTSZ CX3CL1 CXCL1 CXCL10 CXCL11 CXCL12 CXCL13 CXCL16 CXCL5 CXCL8 CXCL9 DCN DEFA1 DLK1 DLL1 DPP4 EFEMP1 EGF EGFR ENG EPHA2 EPHB4 ERBB2 ERBB3 ERBB4 ESM1 F11 F7 FABP4 FADD FAP FAS FASLG FCGR2A FCGR3B FCN2 FCRLB FETUB FGF2 FLT4 FOLR1 FOLR3 FURIN GAS6 GDF15 GNLY GP1BA GP6 GPC1 GPNMB GRN GZMA GZMB GZMH HGF HMOX1 HSPG2 ICAM1 ICAM2 ICAM3 ICOSLG IFNG IFNGR1 IGF1R IGFBP1 IGFBP3 IGFBP6 IGFBP7 IL10 IL12RB1 IL13 IL15 IL17RA IL18 IL1R1 IL1R2 IL2 IL33 IL4 IL5 IL6 IL6R IL7 IL7R ITGAM ITGAV ITGB2 ITGB5 KIR3DL1 KIT KITLG KLK11 KLK13 KLK6 KLRD1 LAG3 LAMP3 LCN2 LILRB1 LILRB2 LILRB5 LTBP2 LTBR LY9 LYN LYVE1 MB MBL2 MEGF9 MEPE MET MFAP5 MIA MMP12 MMP2 MMP3 MMP7 MMP9 MPO NCAM1 NCR1 NECTIN4 NID1 NOS3 NOTCH1 NRP1 OSMR PAM PCOLCE PDCD1 PDCD1LG2 PECAM1 PGF PGLYRP1 PI3 PLAUR PLTP PLXNB2 PODXL PON3 PPY PRCP PROC PRSS2 PRTN3 PTN PTPRS QPCT RARRES2 REG1A REG3A RET RETN RSPO3 S100A11 S100A4 SAA4 SCAMP3 SCGB3A2 SDC1 SELE SELL SELP SERPINA5 SERPINA7 SEZ6L SFTPD SOD1 SPARC SPARCL1 SPON1 SPP1 ST6GAL1 TCL1A TCN2 TEK TFF3 TFPI TFPI2 TGFA TGFBI TGFBR2 TGFBR3 THBS4 TIE1 TIMD4 TIMP1 TIMP4 TLR3 TNC TNF TNFRSF10C TNFRSF11B TNFRSF12A TNFRSF14 TNFRSF19 TNFRSF1A TNFRSF1B TNFRSF21 TNFRSF4 TNFRSF6B TNFRSF9 TNFSF10 TNFSF12 TNFSF13 TNFSF13B TNFSF14 TNXB TREML2 TRRAP TXLNA UMOD VASN VCAM1 VEGFA VIM WFDC2 WIF1 XPNPEP2
Column: pone.0280399.s007.xlsx-gamboost_stabsel_table-Assay
Caption: from 333 and 663 to less than 20 predictors in each trained model (see **S1 Table**)  The results of variable selection using glmboost and gamboost in the FaPaCa study.This table summarizes the results of the 10 times repeated 4-fold cross validation in terms of the selection frequency of all Olink biomarkers in each scenario and each mboost model (glmboost and gamboost).(XLSX)  Click here for additional data file

Genes (309): ABL1 ADA ADGRG1 ALCAM ANG ANGPT1 ANGPT2 ANGPTL3 ANPEP ANXA1 AOC3 APOM AREG ARG1 AXL AZU1 C1QTNF1 C2 CA1 CA3 CA4 CA9 CASP3 CCL13 CCL14 CCL15 CCL16 CCL17 CCL18 CCL19 CCL2 CCL20 CCL23 CCL24 CCL3 CCL4 CCL5 CCL7 CCL8 CCN1 CD160 CD163 CD207 CD244 CD27 CD274 CD28 CD4 CD40 CD40LG CD46 CD48 CD5 CD59 CD70 CD83 CD8A CD93 CDH1 CDH5 CDKN1A CEACAM1 CEACAM5 CES1 CFHR5 CHI3L1 CHIT1 CHL1 CNDP1 CNTN1 COL18A1 COL1A1 COMP CPA1 CPB1 CPE CR2 CRNN CRTAC1 CRTAM CSF1 CST3 CSTB CTSD CTSV CTSZ CX3CL1 CXCL1 CXCL10 CXCL11 CXCL12 CXCL13 CXCL16 CXCL5 CXCL8 CXCL9 DCN DEFA1 DLK1 DLL1 DPP4 EFEMP1 EGF EGFR ENG EPHA2 EPHB4 ERBB2 ERBB3 ERBB4 ESM1 F11 F7 FABP4 FADD FAP FAS FASLG FCGR2A FCGR3B FCN2 FCRLB FETUB FGF2 FGFBP1 FLT4 FOLR1 FOLR3 FURIN GAS6 GDF15 GNLY GP1BA GP6 GPC1 GPNMB GRN GZMA GZMB GZMH HGF HMOX1 HSPG2 ICAM1 ICAM2 ICAM3 ICOSLG IFNG IFNGR1 IGF1R IGFBP1 IGFBP3 IGFBP6 IGFBP7 IL10 IL12RB1 IL13 IL15 IL17RA IL18 IL1R1 IL1R2 IL2 IL33 IL4 IL5 IL6 IL6R IL7 IL7R ITGAM ITGAV ITGB2 ITGB5 KIR3DL1 KIT KITLG KLK11 KLK13 KLK6 KLRD1 LAG3 LAMP3 LCN2 LILRB1 LILRB2 LILRB5 LTBP2 LTBR LY9 LYN LYPD3 LYVE1 MB MBL2 MEGF9 MEPE MET MFAP5 MIA MMP12 MMP2 MMP3 MMP7 MMP9 MPO MSLN NCAM1 NCR1 NECTIN4 NID1 NOS3 NOTCH1 NRP1 OSMR PAM PCOLCE PCSK9 PDCD1 PDCD1LG2 PECAM1 PGF PGLYRP1 PI3 PLA2G7 PLAUR PLTP PLXNB2 PODXL PON3 PPY PRCP PROC PRSS2 PRTN3 PTN PTPRS QPCT RARRES2 REG1A REG3A RET RETN RSPO3 S100A11 S100A4 SAA4 SCAMP3 SCGB3A2 SDC1 SELE SELL SELP SERPINA5 SERPINA7 SEZ6L SFTPD SOD1 SPARC SPARCL1 SPON1 SPP1 ST6GAL1 TCL1A TCN2 TEK TFF3 TFPI TFPI2 TGFA TGFBI TGFBR2 TGFBR3 THBS4 TIE1 TIMD4 TIMP1 TIMP4 TLR3 TNC TNF TNFRSF10C TNFRSF11B TNFRSF12A TNFRSF14 TNFRSF19 TNFRSF1A TNFRSF1B TNFRSF21 TNFRSF4 TNFRSF6B TNFRSF9 TNFSF10 TNFSF12 TNFSF13 TNFSF13B TNFSF14 TNXB TREML2 TRRAP TXLNA UMOD VASN VCAM1 VEGFA VIM WFDC2 WIF1 XPNPEP2
Column: pone.0280399.s008.xlsx-mboost_cv_table-Assay
Caption: the cut-off (red font) are annotated. The results of stability selection are summarized in **S2 Table**  The results of stability selection using glmboost and gamboost in the FaPaCa study.This table summarizes the results of the stability selection in terms of the selection frequency of all Olink biomarkers in each scenario and each mboost model (glmboost and gamboost). The asterisked biomarkers are regarded as stable biomarkers.(XLSX)  Click here for additional data file

Paper: PMC9879447
